Paper: PMC4418598 (part 2 of 3)
Source: Rummagene, which extracts columns of genes from supplementary tables. Genes are given as human symbols even where the study used another organism, and not in the table's order.

Column: pone.0125718.s014.xlsx-paleturquoise-Unnamed_4
Genes (85): ZNF292, BPTF, ZNF217, IKZF5, RB1, TRPS1, HIPK3, MOV10, RBL2, GTF2A1, ZNF521, ELK3, ZNF155, ZNF24, FUBP1, ASXL2, ZNF177, CREB1, SHOX, MYCBP2, KLF12, ZKSCAN1, CHD9, BBX, PBX3, ZNF544, RSF1, SUV39H2, TRIP11, ZNF791, GABPA, MSC, ZNF595, AEBP2, ASCC3, MED8, ZFHX4, BDP1, ZNF699, ZNF430, ATXN3, PBRM1, ZNF433, ZNF12, KAT2B, DMRT3, JMJD1C, NCOA2, ZNF117, DDI2, RBPJ, NR3C1, FOXN2, KLF3, ZNF81, ZNF790, ZNF555, ZBTB38, MAML2, ZNF764, ZNF138, BRWD1, MED13, FRYL, ZNF714, AFF4, ZBTB10, PIAS1, ZFP30, DENND4A, PHF20, PCGF5, ZNF644, ZNF780B, REST, ZXDB, CLOCK, HR, RORA, SMAD5, ZNF354C, SOX5, ZNF148, ATF7IP, CASP8AP2

Column: pone.0125718.s014.xlsx-skyblue-Table_S8F_Genes_of_the_skyblue_module_ranked_by_decreasing_module_membership_MM_from_1_positive_contribution_to_-1_negative_contribution; pone.0125718.s012.xlsx-Feuil2-Unnamed_14
Genes (80): KCNK1, SCARA5, WSCD2, CCL23, TNXB, GPR12, ABI3BP, PAMR1, C1QTNF4, PROCR, EPOP, PLCB1, CCDC184, ADGRD1, NHSL1, TAFA5, F10, FBLN1, SPSB4, VIT, KCNIP3, OGN, LOXHD1, SH3PXD2B, SERF1B, TPPP3, C17orf58, SYNE3, PANK1, DACT2, PIEZO2, EXOG, PCNX2, MAFG, MAPK8IP2, EPHA4, CCDC34, CYP2C18, MTMR11, KIAA1549, HUNK, HIC1, CILP, KCNRG, STON2, AQP1, SCN8A, SLC17A7, SDK1, RWDD2A, NRXN3, MATN4, GPRC5A, DBNDD2, RXRG, SMN2, PCDHA2, SLPI, SPIN2B, ADAMTS16, CD70, B3GNT9, PXDNL, EBPL, RARG, PI16, TRPM3, DBN1, C1QTNF2, FRMPD1, WNT10B, CD55, PTHLH, RFX2, PDLIM4, PPFIBP2, GMEB1, CD24, IGF2BP2, VSTM2L

Column: pone.0125718.s014.xlsx-skyblue-Unnamed_4
Genes (18): WNT10B, SLPI, PXDNL, C1QTNF4, FBLN1, CCL23, CILP, VIT, F10, TAFA5, CD70, MATN4, OGN, PI16, C1QTNF2, PAMR1, ADAMTS16, PTHLH

Column: pone.0125718.s014.xlsx-skyblue-Unnamed_7
Genes (14): PCDHA2, CD55, PROCR, SCARA5, NRXN3, KCNRG, SCN8A, KCNK1, GPR12, AQP1, EPHA4, F10, CD70, GPRC5A

Column: pone.0125718.s014.xlsx-steelblue-Table_S8G_Genes_of_the_steelblue_module_ranked_by_decreasing_module_membership_MM_from_1_positive_contribution_to_-1_negative_contribution; pone.0125718.s012.xlsx-Feuil2-Unnamed_13
Genes (93): CXCL11, AP3B2, TPST1, OSR2, PDGFRA, CHL1, SLC16A4, CCDC8, SDCBP2, PTGES, CTSG, C14orf132, PRRX1, CYP1A2, STIL, ECM1, GLT8D2, ITGBL1, MAP6, MYOM2, BHLHE22, DCLK1, HPGD, MS4A2, WNT2B, OSR1, GDF10, WDR17, TPSAB1, AEBP1, CPA3, IQSEC3, C3, SRPX, MYBBP1A, GDF6, STK17B, CP, VASH2, RGS13, HDC, IRX3, THBS2, ANKDD1A, TPSB2, MASP1, NUDT11, PTGFR, MMP2, CMA1, CXCL10, WIPI1, PPL, OLFML1, CTHRC1, MFAP4, DCN, WASF1, TRPM6, PLP2, MAN1C1, SPOCK1, SYNGR1, CXCL14, CFB, BTN3A2, PPA1, PLXNA1, IGFBP3, SNED1, BCORL1, C1R, SEMA3D, TMEM138, ADAMTSL1, AHNAK2, CARD14, PTGIS, CCNB1IP1, GAS1, COPG1, ZNF503, RHEX, MAP1LC3B2, C1S, TIAM2, PCDHGB1, IGDCC4, BAG3, FGF14, ASB13, CTSK, IL17RD

Column: pone.0125718.s014.xlsx-steelblue-Unnamed_4
Genes (26): IGFBP3, CP, CTHRC1, CXCL10, C1S, SEMA3D, CXCL11, C3, DCN, OLFML1, MFAP4, MMP2, WNT2B, CMA1, GDF10, MASP1, CTSK, ADAMTSL1, ECM1, SPOCK1, ITGBL1, CHL1, GDF6, CXCL14, THBS2, AEBP1

Column: pone.0125718.s014.xlsx-violet-Table_S8H_Genes_of_the_violet_module_ranked_by_decreasing_module_membership_MM_from_1_positive_contribution_to_-1_negative_contribution; pone.0125718.s012.xlsx-Feuil2-Unnamed_9
Genes (90): CTSF, MRPL19, SLC39A4, SREBF1, DHCR24, PLCXD3, CNTN6, MDH1, BANP, FADS2, ECHDC1, FAT3, EPS8L2, SPDYE5, EFHC1, KLHDC10, DBI, AACS, ZNF286A, MSH5, APBB1IP, SPTSSA, PABIR3, TANC2, NXPH4, HMGCS1, CYCS, OVGP1, ARHGEF40, GPAM, ACSS2, IDH1, IDI1, LMO4, SLC2A5, FCN2, LPCAT3, CETP, ADAMTS9, CDH6, NSDHL, FADS1, ACSL3, SERPINI1, IMPA2, NID2, SCN5A, HCAR2, EHF, TMEM135, MVD, PNPLA3, CDO1, MME, LPIN1, CLCA2, EEF1AKMT3, THRSP, SLC2A6, SSC4D, ATP2B4, FGF18, TTC7B, ELOVL5, KIAA1755, DLAT, LGALS12, GYPC, INSIG1, P2RY8, CYP3A4, ME1, CPT1A, EFHB, ALDH3A1, ACLY, LYRM7, ELOVL6, POLR1A, PLA2G4B, CRHR2, CLMN, ACACA, IL34, YPEL1, KIAA0408, DHCR7, FABP4, PRUNE2, MCM10

Column: pone.0125718.s014.xlsx-violet-Unnamed_4
Genes (17): ACLY, IDI1, DHCR24, FADS1, FADS2, NSDHL, ACSL3, ACACA, MVD, ACSS2, LPCAT3, HMGCS1, ELOVL6, PNPLA3, DHCR7, GPAM, ELOVL5

Column: pone.0125718.s014.xlsx-violet-Unnamed_7
Genes (20): CPT1A, IDI1, MVD, NSDHL, ACACA, PLA2G4B, CETP, ELOVL6, SREBF1, FADS1, ACSL3, FABP4, GPAM, ELOVL5, DHCR7, DHCR24, INSIG1, FADS2, AACS, HMGCS1

Column: pone.0125718.s014.xlsx-plum-Table_S8I_Genes_of_the_plum_module_ranked_by_decreasing_module_membership_MM_from_1_positive_contribution_to_-1_negative_contribution; pone.0125718.s012.xlsx-Feuil2-Unnamed_5
Genes (76): DDX60, XCL1, CCN2, ZNF429, HERC6, LURAP1, SLC7A2, NUAK1, SORCS2, DGAT2, RASGRP3, TNMD, SPESP1, AZGP1, ZNF439, HAUS4, PARP9, INSYN1, SRPX2, NMRK1, MX2, MAPT, NOCT, THBS1, NT5M, BLVRB, OAS3, SPTBN5, SYTL4, OAS2, GLUL, XBP1, FILIP1L, ADCYAP1, NHSL3, SLC15A2, CGREF1, BEST1, MAP1B, KIF27, TXNRD1, IFIH1, CRY1, PAPPA, JPH2, POMZP3, KCNMB3, DAAM2, RRAS2, IRF7, ZDBF2, PPP2R5A, RIGI, CREB3L1, IGSF21, NCALD, IFI44, IFI44L, CHST3, ANKRD1, MX1, IFIT1, SLC35C1, RSAD2, CMPK2, CYP3A5, IFI27, CDR2, KLF6, C1QTNF5, ABHD17B, TNFRSF12A, UBTD1, ISG15, APOB, IFI6

Column: pone.0125718.s014.xlsx-plum-Unnamed_4
Genes (8): RIGI, IFIH1, RSAD2, IFI44, MX1, ISG15, IRF7, MX2

Column: pone.0125718.s012.xlsx-Feuil2-Unnamed_1
Caption: structure. The complete lists of genes belonging to the different modules are provided in **S6 Table**  Description of modules identified by WGCNA at baseline.(XLSX)  Click here for additional data file
Genes (1020): SH3RF2, DVL3, PKD1, METTL5, NFKBIZ, PCDHGA8, ZNF552, MAFK, TPCN2, MBD6, GOLGA6L10, TENT4A, ZNF554, ZNF182, OASL, ZSCAN18, SZT2, TRIM66, RAI2, NLGN2, GALNT18, C15orf40, CNNM3, ACSM5, PITPNC1, LRRC8D, EEA1, ZNG1F, DGKH, RAB37, CUL9, BMP1, DYNC2I1, ZNF865, NOX4, KIF19, SPCS3, RUSC2, SMARCC2, TXNIP, SFXN2, NAIP, PDIA6, PAPSS1, LPAR6, DYNLL1, SH2B1, CLASRP, CYP51A1, SKIL, PAN3, GALNT2, ATF5, AKAP6, AMD1, ARHGEF3, CDR2L, ITPKC, PCDH11Y, PLD6, SETD1B, TRPV1, LTBP2, PHLDA2, TMEM80, CUBN, FGF13, ITGAV, PGK1, WHRN, PAGR1, MBOAT2, MT1G, CLU, SRD5A3, SRSF4, RIMS2, CNGA1, NICOL1, NISCH, NT5DC3, COL21A1, CDC42SE2, CENPP, KANSL1, MOG, RFX1, IL17RC, TRPC6, ZP1, ZNF746, RGPD5, ZNF112, ARSD, SCCPDH, NABP1, PHKG1, CLDN23, LRFN4, IL33, ZNF337, EFEMP2, GAP43, PM20D1, COMMD2, AKR7A2, TSC22D1, PRAG1, H4C15, CITED2, IRGQ, MTHFD1L, STX2, BMAL2, BCL7A, WDR83, INCA1, FBXL8, DNAH14, FAAP24, MYH7B, PDK2, MINDY2, SLC1A7, PNMA8A, NRBP2, DRD4, CYP2E1, MCTP1, USP46, ATP1B3, CEBPD, ABCA6, BPHL, SPEG, OPN4, NYAP1, TFAP4, LRP8, CD36, CASP10, SCML2, ARHGEF39, NPC1, HOXA5, ARMCX4, MUC20, TSPAN15, CAPZA2, NACAD, CENPN, PDGFRL, STX1B, CACNB3, PRKAA2, PLPPR2, FAM221A, CYP7B1, SCARB2, MTSS2, CSAD, CCL16, SLC27A2, ZNF708, MRGPRF, BCO2, FRMD1, ZNF76, USP13, INHBB, NXF1, SCUBE2, LPAR4, DOK6, PITPNM2, ABCA10, FZD9, MAP3K6, ADAMTS10, DSCAML1, WBP1, WDR59, SERAC1, CEP295, UCKL1, GRB14, FAM76A, PPP1R3C, CCDC142, GPX3, GSTM1, ITGB3BP, TMEM170B, MAGI1, UNKL, MAP7D3, SLC38A12, ABLIM1, TOX2, CALCOCO2, FDX1, POGLUT1, CLIC6, CFAP70, MGAT2, COL9A3, TRAF5, RNF125, DCHS2, DNAH1, CIART, NUMBL, SMPD3, LRRC4C, ZYG11A, TAL1, MT1X, ZNF500, STK38L, DIP2A, KRAS, LRRC24, GYG1, CDC14C, ZNF841, ODAD1, ACAP3, NODAL, CNTN3, KLHL3, CES2, ZNF333, TBX6, PGAM2, HOXA4, GTF2A1L, ITGA10, DCUN1D2, HOXA6, USP31, CDK6, HAPLN2, SIRT3, SOCS1, NPIPB3, CHRFAM7A, EPPIN, VSIG10, PALD1, C21orf58, CUTC, GTF2IRD2B, MAP7D1, TDP1, IRX6, KCTD13, MSMO1, SLC6A16, AGAP9, MEIS1, TSKU, SUSD1, ADAM33, ZC3H3, SEC16B, EMX2, DHRS12, SLC15A1, ACE, ARL4A, SACK1H, COL5A1, DAB2, COLQ, CIC, JADE1, CCL19, FLNA, ZNF783, CEP70, DNAJC18, TTC27, SGSM2, ZDHHC2, RIPPLY3, BICRA, PPIL1, PAICS, CRHBP, CFAP74, SESN3, OGFRL1, RET, HOXA3, ULK2, ZNF133, FGF12, MSX1, RUBCN, GPR83, KPNA2, STARD9, ZSWIM8, SH3BP4, CA4, CNTNAP3, DUOX2, RHOA, AGAP5, MAPRE3, CSTA, PPP1R3E, CHCHD2, SHANK3, BMP8A, PEX6, ALDH1B1, MCM8, CORO6, FHIP2B, RBM33, KRT79, PER1, HDAC6, CXCL12, ACTMAP, ZNF761, NEURL4, NBEAL1, ANO8, PAN2, SLC25A20, IFT172, PPIL6, LTB4R2, RHOU, TP53I13, CEP192, DGKE, EME2, PCDH11X, TLR9, PGGHG, PTPRB, ZDHHC20, LAMA5, PIP5K1A, CD200R1, GPR146, NBPF11, ANXA5, KRT17, PHC1, MAGEL2, LAMA1, GOLGA6L1, MINK1, CPPED1, GRM6, GPR27, WDR27, MIB2, MTHFSD, ULBP1, LAPTM4B, ZNF770, TNRC6A, SEC31B, MLXIPL, ZFPM1, HOXB3, FBRSL1, SOX8, CAB39L, CLDN4, NUP107, MRPL42, ADSS1, NCAM1, AAAS, ATOSA, SYNE2, ADAM11, CSF1, TANC1, PRRT2, CIDEA, NUAK2, CIRBP, YARS1, ATG4D, KLHL29, HDAC9, INO80E, CFAP68, MDGA1, HTATIP2, SMAD9, ZNF335, GLUD2, HOXC9, FAM193B, ULK4, DESI2, FCAR, PDGFD, ZNF577, CFLAR, CFAP300, PLEKHF1, KCNQ4, CDKN1C, ADAMTS7, RAPGEF3, YBX2, CBFA2T2, HIF3A, EVA1C, FAIM, SYDE1, CYP2A6, XRCC2, FKBP5, SEC61A1, ABCA9, ST6GAL2, MAPKBP1, MKNK2, ALAS1, SCARF2, DXO, AHCY, C12orf75, SLC5A3, SYT1, ATP5MC3, XAF1, PARP2, ZNF793, TTC36, DNAJA1, C1QTNF7, KCNN2, PRCP, CSNK1E, FBXO17, CYP4X1, MAP3K13, HSF4, REXO1, EPHB2, FBLN7, ZNF233, NIPA2, PNMA3, SLC25A5, GTSF1, APCDD1, RFT1, COL27A1, HSPA5, FUCA2, SLC41A2, PDF, BCLAF3, MDC1, CELSR3, FHIP1B, NHLRC1, PRMT7, IQCN, RCL1, MATCAP1, NCDN, CIMIP2A, MEGF6, PKP2, SCN4A, IGF1R, DENND2A, RARRES2, POU6F1, HES4, KCNQ3, ARC, SPDYE6, CD28, PLEKHG2, MADCAM1, MAN2A2, SERPINB2, FAM124B, SAMD9, MPP3, RSPO1, PYHIN1, FBXW4, SFPQ, IFIT5, ERI1, SNRNP70, ZNF74, CABCOCO1, UHMK1, ANO1, PSMC3IP, ZNF862, ATXN2L, RGS4, BOLA1, FRS3, GPIHBP1, CLTA, PCED1B, RBM25, NEK6, IFNLR1, DAPK2, CCL21, USP35, ELAPOR1, HYOU1, GK5, DLGAP1, TSC1, TUBGCP6, PACSIN1, FGF7, SYCP2, ZNG1B, CEMIP2, LAP3, LMF1, BBOX1, HOXD3, COL3A1, IQCC, SFXN4, AQP3, ACER3, SCIN, AKAP19, SPATA6L, ENTPD4, CCND1, BTNL9, TMEM74B, TNFRSF10B, SMN1, HSD17B12, KIFC2, DNMT3A, SMOC1, MCM4, ZNF483, TMED3, KIF7, SHB, SIDT2, EZH1, SPRYD3, MAP3K1, ICA1L, LY6G5B, NOL3, IGSF8, BOC, ATG14, METTL6, MS4A10, PCBD1, SRSF5, PTBP2, ZFP36, NUMA1, SOD3, ANGPT4, COMMD8, HSPB2, TNS2, CCN5, FARP2, LENG8, HEBP2, TNNI1, CACNA1C, KDM3A, L3MBTL1, INTU, CEP95, ASXL1, LYPLA1, AVP, KLHDC1, COL5A3, MTPN, ADH1B, PIGL, SHMT2, SRSF11, BCL2L12, RALGAPA2, CRYBB2, SUGP2, ARMC2, CKAP2, ZNF662, PML, MKNK1, RASD1, ENTPD1, HECTD3, ABHD14A, MLC1, TRIM7, CRPPA, ASIC3, BAZ2A, SHISA9, SERPINE2, ADGRG4, RASL10B, STXBP5, YPEL3, ZNF678, LIMA1, CHIC1, PABPN1, CARMIL1, ITGA2, MYH3, TNFSF12, FOXC1, CDK11A, SAMD11, EIF4E, FBF1, MAN2C1, PHRF1, SLC29A2, MAPK8IP3, TSC2, HSPA4, HOXB2, AKR7L, SOCS4, INPP4B, DNAH6, DDIT4L, DUS3L, CACNA2D1, DFFB, MYO5C, ANKRD13B, PNLDC1, MAP3K8, PAK6, SLC5A4, PLXNB1, KHDC4, RHBDF1, KIAA0825, ANKRD65, SFSWAP, TUBB, ATOH8, LOXL2, ACTR2, CHEK2, HIGD1B, WTIP, SRRM2, GUCA1B, PLEKHO2, TIGAR, FBXO31, SLC39A10, CASKIN1, TSPOAP1, CCN4, EFR3A, HCN3, PHLDA3, FOXK1, SLFN13, IL15RA, TMEM8B, DMC1, ZNF546, CYRIB, RALGDS, LRRC66, NUP155, EHD4, TBC1D17, LCAT, MTA1, GAREM2, NFE2L1, PER2, COX20, CNTN2, DBF4B, PACS1, RAB2B, SLC44A1, IRAK2, DACH1, LRRC37A3, TGM2, ARHGAP33, HOXD4, DNAH2, EHD1, EIF5AL1, CCDC102B, TMC5, NOL12, CDAN1, TRIL, LZTS1, ZNF266, EPSTI1, BTN2A2, DRC8, AFAP1L1, COPZ2, PTPRS, FAABTP, C19orf12, TMEM200B, TMEM191B, ZNF700, INPP5E, ANKRD53, CRAMP1, SOX13, FAM178B, TUBB2B, IMPDH1, RHD, RHBDL1, MATN2, MTERF4, BRCA2, RAI14, B2M, POGZ, RUMY2, PEG10, GON4L, ELOVL7, IFIT3, LSM5, CD96, DONSON, FHOD3, DKK3, PRRG4, BMP6, DISP2, TUBA1C, GPC1, NSUN6, BCL11A, BCL6, RAPH1, DNHD1, DDX43, ZMAT3, MCF2L, LRP5, SLC7A6OS, DCP2, ISM1, ADGRB1, RGL3, HOXC4, LRRC1, VWA3A, SLC12A8, HROB, LRRC2, NSF, AMT, GSDMB, RCOR2, CBFA2T3, RERE, ZMYM5, NBPF15, ZFP42, AHDC1, BCKDHB, HIRIP3, UPK3B, NCKAP5L, EPHB3, KRT7, ANG, ENPP6, METTL21A, PEAR1, GATAD1, ADHFE1, NBPF9, ACAA2, UNC5CL, ACTN1, HSPH1, VDR, FREM2, ZBTB16, MOB4, TTC32, NAV3, NACC1, CNKSR2, ASXL3, CORO1C, TAOK2, MSS51, LRP1B, HYI, LYPLAL1, LRRC59, TTPAL, MOGS, LTBP3, IFT22, PSCA, SYNPO2L, TUBD1, RNASE13, VAMP1, CSRP2, CDIPT, ZNF525, ACR, IP6K2, GBA2, KLF2, ZNF251, PRSS50, PANK3, L3HYPDH, KLRG1, LMO3, ST3GAL2, SOWAHC, FAM13A, COX14, NLRP1, HSPA8, BTN2A1, AFDN, TRIP10, MOCS1, KIAA0513, ENDOD1, RGMA, WFDC1, CAPN6, CBX7, CEBPB, GSTM5, RNF144A, TAT, SUN1, COPS7B, TEKT3, UACA, SIN3B, CCNL2, TTC9, MRNIP, PNN, XRRA1, PRPF3, ERRFI1, NOL9, ZNF418, ZNF490, CNTFR, ENOSF1, NXPE3, CNTNAP1, STAMBPL1, PRNP, PPIP5K1, KCNG1, RIT1, LAIR1, RPGR, ACACB, GIPC2, TRIM52, ZNF283, GPD1, DPP4, DCHS1, ATP6V1D, AGAP4, RAB32, CLYBL, HACL1, STPG3, SKA1, EFS, C6orf141, GLIPR2, SLC30A1, MPL, C1QTNF1, KCNA7, ANO5, ODC1, B4GALT1, ABCB9, CFAP69, ASB6, PIWIL2, TSPYL2, TSNARE1, CNOT6L, TRO, RNF157, PMM2, GIGYF1, MUC4, PDIA3, SMYD4, GSC, FNBP4, RUNX1T1, PRR12, MZF1, KCTD12, SIM2, SDC1, SRXN1, PKDCC, STARD4, CFAP58, ABO, ABCC4, AKAP8L, KBTBD12, PHLDB1, TWIST1, LONRF1, HOXB4, TLR10, MMACHC, RBM28, ACOX2, ULK1, TBP, IL18, MUC6, MPZ, TSPAN12, CBR1, XRCC3, BTG1, FAXDC2, SLC7A10, NECAB3, SH3PXD2A, GOLGA8A, PNPLA7, SEC23B, GRM7, GABBR1, TNFSF10, ACAT2, RCC1, GIPR, LMOD3, MIMS1, SLC22A17, ZNF223, PPID, PPM1H, FAM184A, IL2RA, CCT8, ADH1C, TNRC6C, TOMM40L, AHCTF1, FAM156A, JPT1, SLCO4A1, LUC7L2, RGL4, TSSK3, INTS3, TRARG1, TP53INP2, PHKA1, WSB1, EEF2K, LTB4R, PPT2, MET, PXDC1, ZNF276, ECHDC2, IRAG2, GRB10, ST8SIA4, LRRC4, P4HA1, WHAMM, ME3, BZW1, H4C14, PM20D2, MED12

Column: pone.0125718.s012.xlsx-Feuil2-Unnamed_2
Genes (396): DLGAP3, MYCT1, CPAMD8, DLL4, DGKG, NLRC5, ABHD2, DHRS1, HMGCLL1, ARAP3, PECAM1, LGI4, POLD2, FGD5, C1QTNF9B, PLA2G5, CARNS1, USP18, NUDT14, ZNF320, DIO2, FAM3C, CD1E, TNIP1, IGLL5, TNFSF13B, PRDM8, CD1C, CDC42EP4, CEP19, KLHL23, NEDD9, JAM2, ATP10A, NCOA7, SCARB1, CDH5, AGPAT2, EPHB4, GSTCD, CSGALNACT2, B4GALNT1, PDLIM3, UNC45B, RPAP3, ITGB4, FNDC1, HBZ, SGPP1, B3GALNT1, TTC16, CACNA1H, INF2, NEU3, PSD3, BMPER, C1QTNF3, CCDC9B, REL, PCDHB10, CHN1, TMEM11, NDRG4, TSPAN13, IRAK3, UNC119, MAPK3, PC, ADAMTS2, GXYLT1, NFIL3, CC2D1A, RHOXF1, RELN, SLC16A11, CA13, ADARB1, CCP110, MTERF2, HYAL1, SLC12A6, PDE5A, NOS3, TEAD2, STK32B, PRG4, SGCA, SERPINB8, ZNF85, DIPK2B, TECPR1, AGPS, SLC31A2, SMAGP, RPL39L, CEP250, COQ10A, CENPQ, METTL15, CSMD1, KCNJ11, BMP2, FMO1, OPLAH, LOXL3, SEMA5B, ABLIM3, CARD10, LRRC37A2, ABHD14B, MMRN2, AREG, RAPGEFL1, CHD3, PLVAP, RAMP2, LDB2, ANGPTL1, DHRS3, SHROOM1, ALS2CL, GIMAP8, SPAG17, SAA4, PTP4A3, ANKRD29, LAMA3, VEGFC, HEY1, STRIP2, BEND6, DOCK6, MYH9, ARHGEF37, ZNF154, HTR2B, THOC3, CDH11, ZBTB46, MYO10, FGFR4, WFIKKN1, BIRC7, TAP2, MESP1, PLCB4, TPO, SERPINA5, TLR7, LNX1, SLC16A12, KAZALD1, SEMA6C, FZD2, ADM2, RNF222, HID1, RERGL, SEMA6A, BRF1, CADM3, PAAF1, GPR4, CCDC106, FZD8, SSU72, FN3K, PCDHA3, ARMS2, GTF2H2, RCAN3, MYOZ3, RNF121, BAIAP3, GAS2, RAP2A, SPACA6, TRIB2, PRR29, ECE1, TINAGL1, SYTL2, TPD52L1, ICAM2, ACTN4, INPP5K, PLN, BICC1, CRLF1, LIF, WWC1, SFR1, SDC2, FGL2, C14orf180, NSUN5, MST1R, IPCEF1, BTN3A1, CD300LG, ABCB4, PLPPR4, RASL11A, KANK3, FIGNL1, PDZD4, GDPD5, C1QTNF9, THTPA, PARP8, DCLK3, MPIG6B, NHERF2, PKD1L2, MICAL2, HYCC1, GRB7, GJA4, SAMM50, ATP6V1C2, H2BC12, ITM2C, FOSL2, REEP1, PDE9A, RASGRP4, PLXDC1, USHBP1, GTF2IRD1, AGAP2, NEURL1B, ESAM, TMEM255B, SOX17, GATA6, NYNRIN, HSPA12B, SCARF1, RILP, RAB31, SORBS2, PLXNA3, PROK1, CLEC14A, KCNA2, FAHD2A, CCDC152, FAT4, PTPRN2, F2RL3, SMOC2, ATP1B2, PILRB, CD151, LMO2, CASKIN2, CD320, GZMH, PCGF2, BMX, ST6GALNAC1, HELZ2, DDHD1, RBM6, ZNF90, ZDHHC8, ANKS1B, NDUFV3, SEMA4C, GIPC3, LRRC10B, FLT4, ATP2B1, MYO7B, CAPN5, C2CD4C, SCHIP1, EPHX4, CA3, PLEKHH1, ADAM15, BACE2, CMTM8, HIF1A, PEAK3, TTLL10, EPHX2, TXNDC5, NTNG1, APOL3, E2F6, ETV5, SIGLEC16, SLC31A1, PLCG1, CYRIA, PPP1R13B, LRRC8A, CYP27C1, PHYKPL, FAM228A, KCTD1, HYAL2, TUT1, GPR150, PPDPFL, RGN, ASPN, SPTBN4, ALDH1L1, KIF26A, PDE1B, SRP72, FAM171A1, POSTN, COXFA4L2, ECSCR, ANK2, RNFT2, VTA1, ZNF254, AKT1, CYP46A1, TIE1, FECH, GSTT2, CCM2L, GNL3L, SLC9A5, HEPH, TRAM2, IDO1, SIK1, TMEM184A, ORMDL1, PKN3, DNAAF4, PYROXD2, COQ8A, LY6K, SOX12, FBXO4, LCN6, SYT7, METTL27, MOSPD2, DCAF5, PCDHAC1, ZNF780A, PAX8, NRN1, EFNB2, ZNF721, CASZ1, ROR2, RFC2, NXN, ADCY4, IL32, FAP, NPRL3, FIGNL2, JAG2, SULF2, DDTL, ARHGEF15, CASTOR1, LPAR1, TMEM176B, IL1R1, COQ6, ADGRB2, ZSCAN31, GABRB3, APOLD1, KIF25, PRKACB, CACTIN, SPPL2A, HPSE2, RAB23, SBSPON, ABI1, EBF4, NRG2, CX3CL1, PLEKHA7, RALGPS2, ARHGAP23, ADCY7, DCLK2, ABHD4, ORC1, ADRA2C, TBX2, ASPG

Column: pone.0125718.s012.xlsx-Feuil2-Unnamed_3
Genes (1665): MAP3K11, MSN, UTP20, FKTN, LMTK1, YJU2B, RFXANK, BCL6B, ZNF667, KCNE3, CCDC170, CCDC107, SPIRE2, ALPL, MMP23B, CSRP1, PEX16, ZNF14, SCRN1, FCF1, TIMP4, ZNF551, SHC3, JUP, MRPL24, CRIP3, SUB1, CDC50B, KLHDC4, GDPD3, PWWP2B, AJM1, LIN7B, JOSD2, BAG5, SNX10, LIMD1, PET100, NAPRT, XAB2, HAUS7, MAP4K4, TREX1, SEPTIN4, CERCAM, FOSB, CPNE1, AFAP1, LARS2, IFT70A, RRAD, APBB3, TRAPPC6A, FBXW5, NADSYN1, MGAT5, MAP7, UBIAD1, TMEM205, GAMT, ENTPD7, TNK2, H2AC19, ATF1, DOCK4, ZRSR2, LIMS1, TRIM44, ZNF580, SCNN1D, CLDN7, NBPF1, PLTP, MAPK8IP1, RNASEH2B, COASY, AS3MT, INHA, MROH1, SP3, TECR, ARHGEF19, CIB1, THOC5, ROBO4, C1QTNF12, NPEPL1, ZNF524, PLEKHH2, CLTC, SLC39A14, SMIM14, KIAA1549L, CPEB4, TTC38, PPP1R35, TNFRSF4, GRAMD1A, TYK2, ZEB2, OXLD1, EXOSC6, IFT43, SPON1, WLS, EIF3K, PTGER4, TCF21, ZBTB41, SULT1C2, SH3GLB2, BLZF1, IGF2R, SYCE1L, CRELD1, ARHGEF1, HNRNPH2, OCEL1, TP53, RAB24, LSMEM1, EVA1B, MYOF, DNAJC17, KRABD1, LRRC15, RIMBP2, SS18L1, ENDOV, MDP1, A4GNT, MXRA8, CAPN15, ENKD1, SGSM1, HFE, RNASE1, EXD3, PLAAT5, POFUT4, PRR22, MRPL46, CEP164, MRPL55, SNX7, SPINK5, HOXD9, TBX1, SPNS2, AGA, EP300, LRRC27, RACGAP1, MIIP, LGALS3BP, STAP2, SELENOP, ANKRD54, RBM10, WDR91, KHDRBS3, AVIL, LRRC37B, MTIF3, ABCA2, ARFGAP1, RASL12, GRIN3A, PLCE1, TMEM43, TMEM150A, SRGAP1, PCED1A, CLDND2, PLA2R1, BPIFB2, LVRN, NEURL2, ACOT13, MIER2, LGR4, STAT1, DNAJC21, VPS16, C7, AMACR, MEAK7, NME7, LAMTOR4, NOSTRIN, SYNC, UBA7, NDUFAF1, PEX39, TELO2, GALNT3, FUT1, TLE3, PLEC, TBC1D5, CHMP2A, SCNM1, PHKG2, PPARGC1B, CLIC3, NAA38, RHOD, ANAPC11, GRAP, SAC3D1, FBN1, ARHGAP26, GAS2L1, COG5, ELMO3, EFCAB12, ZNF484, TNNI3K, DSTN, MTCL2, NOTCH2, ECSIT, CPNE5, CYP4F12, MRPL57, CGNL1, AP5B1, CDHR3, ZFYVE19, GRIN2B, TMEM38B, TMEM38A, GRAPL, DRAP1, GDAP2, ING1, FAAP100, LYPLA2, CREB5, CREB3L2, SLC25A25, ACSL6, EXOSC4, PTX3, HIGD2A, PAQR6, SHFL, TRPM4, PRR14, SYNRG, DCST2, SPDYA, SPTSSB, MMP17, MTMR12, ADAMTS12, NID1, HAGH, DUS1L, MZT2B, GSDMD, MTX1, PLCD1, CPSF4, SLC26A6, CDC37, PCDH12, CCDC137, OSER1, CHKA, KIF3A, HIVEP1, AGFG2, SIRT7, RGS7BP, SUSD2, H2AC18, COL25A1, TLR3, ZNHIT6, BCAP31, PIM3, RNASEH2C, RHOQ, C1orf54, SFTPB, EVC, TRAF1, ACP7, PXN, POMT1, AKAP17A, SPAG7, AMPH, ECI1, MZT2A, SCAND1, ASMTL, RDX, GTF2H3, GLI4, TRIM13, IGHMBP2, ADAMTS1, ESRRG, ARL6IP5, PMS2, CDK10, MICOS13, PCDHB5, RNF207, SPSB2, ARHGEF16, SLC27A1, PTOV1, PARD6B, SNCG, MPG, CLEC2D, TBCB, PHLPP2, SLC66A2, CCDC183, WDR74, C11orf96, COPS9, ERMARD, TBKBP1, GABRG1, MCRIP1, NDUFB10, NUDT3, MBTPS2, PREX2, SNAP29, SMAD2, AHNAK, MED28, AVPR2, MDK, NEK11, LRRC36, ENO3, PPTC7, ZNF428, EXOC3L1, PPFIA3, SNX2, MYL6B, HOGA1, STEEP1, EIF4EBP1, CTSO, ANTXR1, DAG1, PTPRT, NDUFS5, PUS1, VAMP5, NXT2, IL15, COG6, GAS6, GRIK2, TFPI2, SYMPK, SWI5, DDX21, TNNC2, ASIC1, PIDD1, KLHL35, C1orf159, ENPP4, PLCD3, TMEM178A, COX17, RNF138, RASGRP2, DNAJB1, ZNF776, LZIC, TMEM218, SAMD12, DENND10, SLC25A43, ZNF747, XYLT1, CSRNP1, APOD, ZNF467, MRPL54, MST1, MINDY4, ZNF358, ZNF250, UQCC3, YJU2, SELENOO, PJVK, SIPA1, RAVER2, APRT, ZNF579, TLK1, TSPAN11, SERINC5, ACADVL, FOXH1, GTF3C4, TIRAP, NCKAP5, LRRK1, EFNB3, CCDC122, TBC1D3, SNAI2, WDR13, DUSP4, C1orf122, ANO3, TSC22D2, CLTB, DPH3, SERF2, SURF2, MRPL21, CEP126, FDX2, P2RY13, SURF4, EPB41L3, SLC24A3, PDSS2, GLTPD2, LBH, STAT4, GJC1, MYO15B, LNPEP, ABHD5, ULK3, DNAJC30, NR5A2, ZFYVE28, NT5C3B, SIX5, SAFB2, CCDC61, RGL2, SMC2, PRKAR1B, BANF1, HOXD8, OVCA2, MAZ, FBXO44, CROCC, CPT1C, MSL2, PAOX, CISD3, SCNN1A, ZC3HAV1L, GBP1, SOX10, UAP1, DHTKD1, SCNN1B, JUND, HINT2, RAB21, MAL2, SNX16, PGLS, SLC22A23, CHST6, GNS, ANTKMT, GRIP2, ACADS, TMEM237, ITPR3, SHROOM3, NAP1L3, STRC, ZBTB18, CALCRL, FAM217B, PACSIN3, NME2, ERF, GIT1, NDUFS7, NDUFA8, MED15, CCDC74B, ZMIZ2, SEMA3F, CFI, ING5, SDHA, NDUFA11, ZNF442, GALNT14, SEC24A, CHKB, ARGFX, ZFTRAF1, TBC1D3C, MYADM, NRXN2, ABCB1, IL6, LRRC45, GGT5, LAX1, PCBD2, TPM1, EYA4, AURKC, CATSPER2, SCGN, PEX11G, LNPK, GSR, CCDC154, ANKRD9, CRISPLD1, TMEM106B, SLC25A24, RBM5, ZNF692, TPSD1, DPM2, FLRT2, TPGS1, ATG16L2, SLC25A28, SLX1A, PQBP1, FIZ1, ARHGAP28, TOP1MT, SEMA3C, STK36, SLC25A29, NBEAL2, KRABD4, ZNF468, NME3, SLX4, MYL3, INPP5D, SEPTIN10, MCFD2, ZNF610, DVL1, STS, ARSA, CCR10, EIF3C, ACSL4, PCDHAC2, NEIL1, TGFBRAP1, SMCR8, CDH20, GLB1L, BAD, HELZ, MPV17L2, DSCC1, GNG12, CFAP410, MRPS15, NAT14, B4GALT5, PPP1R13L, TCP11L2, GSTZ1, PPAN, CASP2, JMJD6, HDGFL2, CCL5, TMEM219, MLPH, LOC728743, RNASEL, MAMDC4, ASPSCR1, OAZ3, ZNF688, NECTIN2, MBNL3, SLC9D1, EGFL8, SDHAF1, ZCCHC8, PHF1, TMEM161A, EIF3CL, PCDHGA9, PDE4C, GNAZ, RO60, VCPKMT, CASP9, ZNF511, PDE12, FN3KRP, KLHL14, ROBO2, CLDN5, MMP24, CXCL2, ASNS, CLMB, NNMT, LRCH4, RPSA2, ARHGAP20, MRPL4, ATP6V1G2, ESPNL, MRRF, TTLL12, FASTK, ZNF772, SLC75A1, ZNF613, KLF10, STK32A, TMTC3, MEIS3, SLC25A1, RBP7, MEF2B, ETV3, SREBF2, RIN2, CHM, LMX1B, RAB3C, BLTP3B, AURKAIP1, SH3BGR, GCLC, CNN2, MCPH1, BLOC1S1, BEX5, CSPG4, SELE, CLPP, MOB2, PCDHA7, RPL7L1, SSR3, IVNS1ABP, TSNAXIP1, FOXRED1, TRIM50, CDK9, UBL5, TSHZ2, ADH4, FHOD1, CNIH1, PRDX5, TMEM120A, ITPRIP, INTS11, BDNF, BOLA2B, WASHC1, TRAPPC13, PSMB10, PDE2A, CYP4Z1, RHOT2, NELFA, TUBG2, CLK3, CDC27, RRAGC, POLR2L, SYCE1, HSD17B10, NDUFB11, SAMD1, MANEA, NBL1, TTLL7, TBC1D8B, ISYNA1, DSEL, DNASE1, PARP11, L1CAM, ZNHIT1, FAM50A, CIDEC, SPATA20, GADD45GIP1, LRRC57, LONP1, ARRDC1, U2AF1L4, AGER, UFSP1, ELF1, NOD1, PEX1, BRAT1, RAB3IP, SPSB3, ZNF514, PDE4B, PITPNM3, DHRS4L2, SOD2, YEATS4, BAIAP2L1, COMMD4, LMBR1L, ZNF837, KCTD21, CLEC4F, CCNL1, BLOC1S5, GNAO1, XPR1, TMC6, GUK1, TNFAIP3, ENTPD6, GSTM2, G3BP2, LRIG3, SNTA1, PICK1, C8orf76, TRAF4, AIP, LYVE1, LRP1, TCEA2, BDH2, SULF1, ETFB, COX4I2, ANGPTL2, CCL17, BIN3, ZNF513, NEBL, FBXO6, TMED7, MUS81, POLRMT, CHRNB1, INIP, LITAF, TAPBPL, GLS, HAUS3, ROMO1, DOCK11, NUBP2, JUN, LZTS2, ACKR3, HES2, CTDSP2, C12orf57, FAM107B, CPXM2, PLCL1, IL16, DRD1, METTL17, NEK5, CLIC2, FGFR2, ATP23, TRAPPC2L, CPE, MYLK4, ATP8B1, CCDC32, CRK, FBXL6, PIGN, PCBP4, FAM168A, PTH1R, MTG1, RALA, PNKP, LGALS1, TMX4, TXNRD3, KLHDC9, PABPC1L, PGF, PKIG, POU5F1B, ZNF436, GTPBP6, SLC66A1, ZNF562, CPSF2, ZHX1, ZNF683, MAP2K2, MOGAT1, TMED5, CDK3, MRPL23, XKR9, ARNT2, ZNF671, PLP1, ITGA8, WIPF2, ZNF563, MRPL43, OXR1, TEX264, TRMT61A, GLI2, CPM, UEVLD, CBL, RGS11, TSPO, FAM156B, TGFB1I1, COX8A, MAP1LC3A, ANKRD18B, BHLHE41, MIF, COL15A1, ADCK5, CRIP2, SYCP2L, THSD4, CHPT1, CDC25B, ADCY1, ZNF221, MRPS26, ATP13A3, MRC2, RABL3, NOVA2, TMEM175, ETV1, TMEM86B, PPP2R3B, ABI2, SPPL2B, ENO2, VARS2, ANP32E, CEACAM8, TBC1D3F, ZNF616, SAPCD1, LRRC37A, PXMP2, COL11A1, TNFRSF14, ZNF681, P2RY12, LMBR1, GUF1, SERTAD4, ITGB3, CKB, ARHGEF26, AK3, LZTFL1, SLC1A3, ATF6, GDAP1, METTL26, KIAA0040, BCS1L, TM9SF3, KHK, PTPN9, CBX6, BDKRB2, TRIM74, RAB40C, VWF, SLC44A5, NKIRAS2, ABHD17A, TLNRD1, KIRREL1, TMC4, RBP1, DECR2, ENAH, TMEM88, DACT1, ZNF674, KRTCAP2, SIVA1, ARL16, CLK2, ZP3, TMEM204, TRA2A, COX4I1, HSBP1L1, NCR3LG1, H1-2, PLGLB1, CNTNAP4, NPRL2, ZNF786, DUXA, RNF152, NOG, KLHL4, DCTN5, EPRS1, OSBPL7, SYT17, ACAD9, ACHE, VKORC1L1, WDR45, CTSW, TM4SF1, PAM16, MID1IP1, ATF4, ITGB5, CAPS, STK4, MZT1, NTN1, DIO3, NFKBIA, SMARCD3, LIMS3, KLKB1, IFNAR2, GSTT2B, ANKZF1, C2CD4B, CPLX1, SAFB, SARAF, TAF1C, ARGLU1, TIMP2, ALDH1L2, INAFM1, NDUFS6, GNPTAB, HRAS, POLB, PTPN18, DOC2A, SLC44A4, TMEM44, MIGA2, PDPK1, NOL4L, DNASE1L3, TRAP1, CHN2, TNNT3, DCXR, SRR, NDUFS8, DSG3, GFM1, MAMLD1, FLYWCH1, MBD3, ST6GALNAC2, ANKRD24, OBSL1, ADA, FDXR, HIP1R, PID1, CDK2AP2, ZNF701, KIAA1586, RGPD4, GRM2, MRPL28, CFAP91, TONSL, OR7D2, PPP1R10, VWA1, CYP26B1, DIPK1B, ZBTB8A, RBM4B, MAGT1, KCNJ14, ENOX1, HSF1, ALDH16A1, CAPN10, NDUFA13, NDUFB7, SEMA5A, ATXN1L, ZNF787, GJA1, CPSF1, BCAM, HDAC7, STUB1, MAPK12, TUBA8, TTYH1, PRDM15, PSMC5, PRRT1, ARHGAP27, AK1, ANGPTL4, ERV3-1, ZMPSTE24, MALL, SLX1B, MPZL2, D2HGDH, TBX18, LIME1, ZNF813, AGAP3, CCDC17, PPP1R16A, HMGXB3, PPP1R12C, BRCA1, OLA1, CDC34, TMEM169, LDLRAD4, CCM2, NNT, SBNO2, TRMU, NDUFA3, FAM110B, SLC22A3, IFT27, CH25H, EDIL3, NDUFS3, HS2ST1, DAPK3, ALX1, ARHGEF25, GAB3, PRICKLE4, ZNF763, CEMP1, TMOD1, MRPL27, DLL1, ANKH, LRMDA, ZNF528, KCTD10, CIAO3, TMEM134, DNAH17, EXOC3L4, NOMO1, DPM3, PSMB9, SLC25A46, EPN1, EFNA1, ALG11, DTX1, CTU1, SLC25A35, GPAT2, HSPA1B, AGFG1, CIMAP1B, STAT3, TRIM6, GPX8, EXOC3L2, KRI1, NTMT1, PSME2, SLC16A1, NDUFA2, DTX3, SLC33A1, FAAP20, ANKS3, KLRK1, SLX9, PPOX, ZNF502, EFNB1, CFAP57, DND1, GGH, ZBTB17, DDX56, MAMDC2, U2AF1, GLYCTK, IGSF3, IFFO2, EFEMP1, SLC2A4RG, CAPN12, DGKB, ZNF70, NDOR1, TENT4B, PCDHGB2, NUDT22, LGALS4, RPLP2, NUDT8, TWSG1, CPTP, ANAPC2, PUS7L, HRC, ROBO1, ENGASE, GSTM4, FGF10, ADAMTS5, RBM14, TRABD, KLRD1, PIGX, SLC35A3, RPS6KB2, GOLT1B, CRYGS, DUSP23, UBXN1, TBCD, MAP3K9, HUS1, ATAD3B, LIN54, ALKBH4, VSIG2, CPQ, TST, GOLIM4, TMEM221, ATP5F1D, DGAT1, RIF1, TLCD4, CIITA, PIN1, MMGT1, FAM43A, ALDH3A2, KLHDC7A, MTCL3, ROBO3, TRPT1, CTNS, OSMR, PRKRIP1, SIRT5, CRACDL, PRODH, PLAC9, MAP3K10, SLIT3, FAM3A, BNIP3L, TRIR, SSBP4, RAB4B, ISLR2, CAMK1D, NOP9, ACVRL1, LRRC3, LIMS2, NDUFV1, NOSIP, DPH7, SIRAL2, TMEM259, AP4M1, ADAMTSL5, COQ4, LSR, HPR, CCNDBP1, LCLAT1, EXT1, ETV2, TMEM256, TEAD4, ARVCF, MSTO1, WDR18, DUSP1, TRAPPC5, MYO18A, ZGPAT, TMEM41B, TTLL3, POLR2J3, GIMAP1, MYRIP, G3BP1, CLDN15, ABHD11, ISY1, THAP7, F2R, CASQ2, TBCCD1, CCDC85B, E4F1, TMF1, IFIT2, GPR17, PHYHIPL, DHX9, TRMT1, IZUMO4, ARL2, REX1BD, HMBOX1, MXD3, TEPSIN, WDR6, CUTA, CEP78, KLF11, LMNTD2, CELF6, CENPT, FOXF2, B3GAT3, ENTREP1, PIK3R1, TAF10, KIF17, PRKD2, DGKQ, ZNF205, SHARPIN, MAP2, CTH, CXXC1, CXCL5, HSD17B1, RNF181, GNG11, LUZP1, MT1A, DEK, CDH24, KCNJ12, YIPF5, CXCL1, ZFPM2, RBM12, DNAH10, TFAP2C, TSPAN4, PLXNA4, FUZ, RPUSD1, CCNI, COX7A1, BOLA2, MAPK11, HDHD3, SEMA6B, NDUFAF3, ALKAL2, CCHCR1, PSMB3, LRRN3, PLGLB2, THAP3, PDLIM7, VPS37B, SSNA1, ALKBH7, ZNF541, NTHL1, TPD52, IDNK, RPS9, PAXX, CCL14, TRAPPC12, UFL1, MTX3, TUBB8, NFATC4, ADISSP, ABTB2, CCDC178, DENND3, TTC21A, RPS19BP1, CEACAM19, TRIM67, WSB2, FLNB, MOCS3, RNF169, FBXO46, DHRSX, FIS1, SLC6A20, QTRT1, GXYLT2, SIRT6, PARP10, DKK2, EXOSC5, C8orf82, SCRIB, PGR, C10orf105, SRPK3, HLTF, PRCD, SRRT, LLGL1, DYM, ZNF281, FCGR2C, RIDA, TRMT2A, COX6B1, INTS6L, NPFF, PHPT1, KIAA1143, SPHK2, RHPN1, BBIP1, PDPR, SSR4, FKBP2, LDLRAD2, P4HA2, ARMH4, PSAT1, LMBRD2, PIP5KL1, EFR3B, PIGQ, DEMA1, GADD45G, GSPT1, MRPS21, TCF15, SDC3, RFNG, GCDH, AOPEP, MRPL38, RTL8B, DDT, TMSB15B, GREM2, PCDHA12, ITGA11, STYXL1, RASIP1, CAPN2, LUC7L, HEXD, ELOB, HMCN1, UFSP2, FKBP14, KCTD18, FTCDNL1, YBX3, TSKS, ACBD4, IRF3, OAT, SKIDA1, ADRM1, APMAP, MTLN, LTC4S, DIXDC1, PDLIM5, CASK, TENM4, CYSLTR1, SIM1, FBXL15, METRN, SAP25, SLC25A53, SERHL2, LRFN5, COX6A1, ATP5ME, TMEM198, GPR176, IFT38, ALX4, TMEM59, ZNF141, DCK, TOMM6, CHRD, SKP2, C1orf35, LCN10, GNPNAT1, ALDH8A1, DMAP1, ZFP91, DBR1, MORN4, HMGN3, FRMD3, SPRN, KBTBD7, MMP11, CNN1, ZNF492, LSM7, GLI3, PCDHA13, MAB21L1, GCLM, NPDC1, CDK5RAP3, STEAP2, DUSP15, LMOD1, PAM, CHLSN, EGFL7, FAM161B, ZNF506, RABL2A, FBXL5, ADM, PRPF31, MAPDA, COMTD1, TIMM13, ZNF623, ARFRP1, GPAA1, PCDHGA2, GNPDA2, HRNR, TAMALIN, SLC25A10, SLC25A30, UPK3BL1, SNRPA, ERCC1, RNF144B, TMUB1, C1RL, LRATD2, OGFOD2, TRIM73, BTBD9, DBT, DYRK4, RPP25L, LRRCC1, CCDC191, RAB30, DNAJC4, TXNL4B, TLL1, DPP7, PFDN2, RAMP3, RFX8, SHISA3, ZNF300, ZNF771, ZNF593, BTNL8, TIPARP, SPR, ITM2A, MOK, RIPOR1, ZNF444, LDLRAD3, CDH1, UVSSA, GULP1, NALF1, IFITM2, WDR97, TSR3, ACY1, RSRP1, PTN, GDE1, HDAC10, SLC30A4, TMEM163, CHST1, BACE1, CHCHD5, SH2D3C, OMD, THNSL2, FGF1, SSH3, CENATAC, SF3B5, REEP3, CAPN3, ZNF296, PLEKHJ1, SNAPC4, NEK4, MRPL12, FRRS1, GPS1, SOBP, KAT2A, PNKD, GPX4, ATP6V1B1, NUPR1, ITGA9, CDIP1, THYN1, DEXI, LPCAT4, OPA3, RAB27B, TF, ERC1, MSANTD2, ARHGAP42, GATA2, WDR90, COL18A1, FHL2, NBPF15, INO80C, SGCE, GTF2H2C_2, LLGL2, SMIM29, POMC, NBPF11, CTBP1, SHPK, ADIRF, SGSM3, GPC6, DNASE1L2, COA3, LDB3, NDUFB1, PCSK4, EIF3G, YJEFN3, SERPINB9, NFKBIB, CCS, AAMDC, MPST, IDUA, PDGFRB, CAMK2N1, NOC2L, GOLGA6L9, PTDSS2, RABAC1, ZNHIT2, NBPF14, MYL5, KCNMB4, GPM6B, CACNA1A, RASD2, IFT122, NXNL2, PSTPIP2, LAMP2, MRPL41, CHADL, TNFRSF6B, LMF2, HACD3, MRPS34, ERMP1, UBTD2, NT5C, DTWD2, DENND4B, SLC4A11, GFUS, SGF29, ALKBH6, DDX39A, BAIAP2L2, NCKIPSD, RILPL2, BIN1, ELFN1, RRM1, SLC52A1, FAR2, N4BP3, C19orf25, SIX1, DHX36, NXNL1, SPG7, UBAP1L, ARSK, KCTD15, BRPF3, TSSC4, YBEY, NDUFA7, FMO3, MSH3, BMP5, ROR1, TP53BP1, COPE, ZNF497, SFI1, ABHD16B, LRP12, SIGIRR, BCAR1, UQCC5
